Source: Rummagene, which extracts columns of genes from supplementary tables. Genes are given as human symbols even where the study used another organism, and not in the table's order.

Genes (75): CALD1 CAP2 CDH11 CDH2 COL11A1 COL12A1 COL16A1 COL1A1 COL1A2 COL3A1 COL4A1 COL4A2 COL5A1 COL5A2 COL5A3 COL6A2 COL6A3 COMP CTHRC1 CXCL12 DCN DPYSL3 ECM2 EDIL3 EFEMP2 FAP FBLN2 FBLN5 FBN1 FERMT2 FGF2 FLNA FMOD FOXC2 FSTL1 FSTL3 GADD45B GAS1 GEM GREM1 HTRA1 ITGA5 JUN LAMA2 LAMC1 LRP1 LUM MFAP5 MGP MMP2 MSX1 NID2 NNMT NTM PCOLCE PCOLCE2 PDGFRB PDLIM4 PMP22 POSTN PRRX1 SERPINE2 SFRP1 SFRP4 SGCB SPARC THBS1 THBS2 THY1 TIMP3 TNC TPM1 TPM2 VCAN VIM
Column: mmc3.xlsx-Supplementary_table2-75_CSE-related_genes

Paper: PMC10839800
